Paper: PMC12675751
Source: Rummagene, which extracts columns of genes from supplementary tables. Genes are given as human symbols even where the study used another organism, and not in the table's order.

Column: 41598_2025_31073_MOESM1_ESM.docx-0-Gene
Genes (6): LIPE PNPLA2 FABP4 RPLP0 ADIPOQ PLIN1

Column: 41598_2025_31073_MOESM1_ESM.docx-1-Gene_name
Genes (10): PPARA NR1H4 VDR NOS2 POR P2RX4 PPARG FABP4 NOS1 P2RX6

Column: 41598_2025_31073_MOESM1_ESM.docx-1-Ensembl_Gene_ID
Genes (10): FABP4 SLC25A2 ELMO1 VDR ATP5F1B PPARA ETFB A4GNT GSAP PPARG

Column: 41598_2025_31073_MOESM1_ESM.docx-2-Gene_name
Genes (9): HIF1A FASN PRKDC STAT3 ESR2 ATM ESR1 MTOR PIK3CD

Column: 41598_2025_31073_MOESM1_ESM.docx-2-Ensembl_Gene_ID
Genes (9): STAT3 MTOR FASN ATM ESR1 TMEM138 HIF1A PIK3CD ESR2

Column: 41598_2025_31073_MOESM1_ESM.docx-3-Gene_name
Genes (10): PTPN1 STAT3 PTGS2 ESR1 NOS2 JAK2 NFE2L2 RBM39 NOS3 ESR2

Column: 41598_2025_31073_MOESM1_ESM.docx-3-Ensembl_Gene_ID
Genes (10): ACTL6A NOS3 ETFB NFE2L2 PTGS2 ESR1 STAT3 WDR5 JAK2 ESR2
